Paper: PMC9261475
Gene lists read by software from the paper's tables and supplementary files (Rummagene). Names were converted to human gene symbols, whatever the organism studied; row order is not kept.

Column: Table2.xlsx-PPI_node_图3A-node_name
Caption: Click here for additional data file
Genes (160): ADAM12, AIM2, ALOX15, ALS2CL, ANKRD22, ANKRD49, ANXA1, ANXA3, APH1A, APOL4, ARHGAP33, ARHGEF1, ARPC3, ATP1B2, AVPI1, B3GNT7, BCL2A1, BOLA2B, C1QA, C1QB, CA6, CAMP, CAPZA2, CCDC112, CCDC18, CD177, CD274, CELSR1, CENPE, CENPH, CEP162, CEP290, CKAP2L, CLEC4D, CLEC4E, CMTM2, COMMD8, COPS2, CSTA, DAB2IP, DNAJC2, DSC2, DSP, EEA1, EFCAB13, EPHB2, EVI2A, FAM133B, FASN, FKBP5, FLT3, FLT4, FOLR3, FZD8, GAD1, GBP1, GBP3, GBP5, GPR153, GPT, GRINA, GTF2H2, GZMA, H2AC18, H3C13, HBA1, HBA2, HBB, HBG1, HBG2, HP, HSD11B2, IFNG, IFT74, IL18R1, KCNG1, KCNJ9, KCNMA1, KIF20B, KLRC1, KTN1, KYNU, LACC1, LAMA5, LARP7, LIMA1, LMOD1, LRP5, LRRCC1, LTA4H, LY96, LZTS3, MAP2K6, MAP3K9, MAPKAPK2, MARCO, MCEMP1, MIS18BP1, MMP8, MMP9, MNDA, MYBPH, NCF1, NEIL3, NEXN, NLRC4, NSA2, NUF2, OXT, PDK4, PI3, PIBF1, PKD1, PLEKHG5, PLVAP, PPARG, PRPF31, PTPRS, RAD17, RGS1, RGS18, RGS2, RORC, RPL26, RPS24, RSL24D1, RTN4R, S100A12, S100A8, S100A9, SAMD9, SAMD9L, SAMSN1, SCN4A, SGO2, SHISA4, SIK1, SLC31A2, SLC4A10, SLC6A9, SLCO5A1, SLF1, SLPI, SMC4, SPRED3, SRFBP1, SSX2IP, STAM, SYF2, TCN1, TMEM158, TNNT1, TPPP, UBE2D1, UTP4, VNN1, WFIKKN1, XPNPEP2, ZNF654, ZSCAN10

Column: Table2.xlsx-TF-mRNA_图5-node_name; Table2.xlsx-TF-mRNA_图5-shared_name
Caption: Click here for additional data file
Genes (274): ADNP, ANXA1, ARID1B, ARID4B, ARNT, ATF1, ATF3, ATF4, BACH1, BCL11A, BCL11B, BCL2A1, BCL6, BCOR, CAMP, CBFB, CCNT2, CD274, CDC5L, CEBPA, CEBPB, CEBPG, CEBPZ, CENPE, CHD1, CREB3, CREB3L1, CREM, CTBP2, CTCF, CUX1, DEK, DMAP1, DNMT1, DPF2, DRAP1, E2F4, E2F5, E2F6, EBF1, EED, EGR1, EGR2, ELF1, ELF3, ELK1, EPHB2, ESRRA, ETS1, ETV4, ETV6, EZH2, FOS, FOSL1, FOSL2, FOXA3, FOXJ2, FOXK2, FOXM1, GABPA, GATA1, GATA2, GATA4, GATAD1, GATAD2A, GATAD2B, GBP1, GFI1B, GLI4, GLIS1, GLIS2, GMEB2, GPT, GTF2E2, GTF2F1, HBA2, HBB, HBP1, HCFC1, HDAC1, HDGF, HES1, HHEX, HIC1, HMBOX1, HMG20B, HMGN3, HNF4G, HP, ID3, IFNG, IKZF1, IL18R1, INSM2, IRF1, IRF2, IRF4, JUNB, JUND, KAT2A, KDM1A, KDM5A, KDM5B, KIF20B, KLF1, KLF11, KLF13, KLF16, KLF4, KLF6, KLF7, KLF8, KLF9, KTN1, L3MBTL2, LEF1, LY96, MAFF, MAFG, MAFK, MAX, MAZ, MBD1, MBD2, MBD4, MEF2D, MIS18BP1, MIXL1, MLLT1, MLX, MMP9, MNDA, MTA1, MTA2, MXD3, MXD4, MXI1, MYB, MYBL2, MYC, MYNN, NCOA1, NCOR1, NFE2L1, NFIC, NFRKB, NFYC, NLRC4, NR2C2, NR2F1, NR2F2, NR2F6, NR4A1, NRF1, NUF2, PBX2, PHF8, PI3, PIBF1, PKNOX1, PML, POLR2A, POLR2H, POU2F2, PPARG, PRDM1, PRDM2, PRPF31, RBBP5, RCOR2, RELA, RERE, REST, RFX1, RFXANK, RGS1, RGS2, RNF2, RPL26, RPS24, RXRB, S100A12, S100A8, S100A9, SAMD9, SAP30, SETDB1, SIN3A, SIN3B, SIRT6, SIX5, SMAD4, SMAD5, SMARCA4, SMARCA5, SMARCE1, SMC4, SOX13, SOX5, SP1, SP2, SREBF2, SSRP1, STAT1, STAT3, STAT5A, SUPT5H, SUZ12, TAF7, TARDBP, TBX21, TCF3, TCF7, TEAD3, TFAP4, TFDP1, TFE3, TGIF2, THAP1, THRAP3, THRB, TRIM22, TRIM24, TRIM28, TSHZ1, USF2, UTP4, WFIKKN1, WRNIP1, WT1, YY1, ZBTB11, ZBTB17, ZBTB26, ZBTB33, ZBTB40, ZBTB7A, ZEB1, ZFP2, ZFP37, ZFP64, ZFX, ZHX2, ZKSCAN1, ZNF138, ZNF140, ZNF146, ZNF175, ZNF197, ZNF207, ZNF217, ZNF24, ZNF263, ZNF264, ZNF324, ZNF335, ZNF341, ZNF366, ZNF382, ZNF384, ZNF394, ZNF423, ZNF501, ZNF512, ZNF580, ZNF584, ZNF589, ZNF610, ZNF639, ZNF641, ZNF644, ZNF7, ZNF71, ZNF76
